Paper: PMC6805963
Gene lists read by software from the paper's tables and supplementary files (Rummagene). Names were converted to human gene symbols, whatever the organism studied; row order is not kept.

Column: 125_2019_Article_4960.nxml--Short_name
Caption: study, 68 proteins were associated with diabetes at an FDR of 5%. Of these, **2**  OR, 95% CI and p value for the 29 proteins associated with prevalent diabetes in the validation analysis of the observational study in EpiHealthCTSDALDH1A1IDUAHAO1Gal-4GDF-15LPLIL-1raCTSOSIGLEC7PAI-1CCL16SELECTSZACE2VSIG2ENPP7TR-APCDH2IGFBP-2FABP4DDCPON3IL-1RT1t-PATIM-1/KIM-1PRSS8PSGL-1NOMO1
Genes (25): ENPP7, ACE2, CTSO, FABP4, VSIG2, SELPLG, SERPINE1, GDF15, ALDH1A1, SELE, CDH2, DDC, TRRAP, HAO1, IL1RN, IDUA, PON3, CTSZ, SIGLEC7, PRSS8, CCL16, LPL, IL1R1, NOMO1, CTSD
